Paper: PMC3584837
Source: Rummagene, which extracts columns of genes from supplementary tables. Genes are given as human symbols even where the study used another organism, and not in the table's order.

Column: jcav04p0241.nxml--Marker
Caption: Table **1**  Summary of putative CRC Stem Cell MarkersPROML1CD24ITGB1CD44ALCAMEPCAMALDH1A1ALDH1B1LGR5
Genes (7): CD44, ALDH1B1, PROM1, ALDH1A1, CD24, ITGB1, ALCAM

Column: jcav04p0241.nxml--Gene
Caption: Table **1**  Summary of putative CRC Stem Cell MarkersPROML1CD24ITGB1CD44ALCAMEPCAMALDH1A1ALDH1B1LGR5
Genes (9): ALDH1A1, LGR5, CD44, ALDH1B1, ITGB1, ALCAM, EPCAM, CD24, PROM1
